Gene lists read by software from the paper's tables and supplementary files (Rummagene). Names were converted to human gene symbols, whatever the organism studied; row order is not kept.

Genes (111): LHX3, BRCA1, ELK4, TEAD1, SOX5, TFAP2A, DDIT3, SP1, PAX5, MYCN, POU5F1, NFE2L2, PAX6, HNF4A, IRF2, ELF5, RUNX1, GATA1, NHLH1, IRF1, EWSR1, NFKB1, RREB1, NKX3-1, TLX1, NFIC, GATA3, ARNT, MYB, VDR, REL, SOX9, JUN, NFYA, MAFG, STAT1, NR1H2, FOXI1, MZF1, FEV, FOXA2, PAX2, CTCF, HNF1B, NR4A2, HOXA5, TAL1, SOX10, REST, FOXD1, SRF, PRRX2, NFE2L1, TBP, FOXO3, FOXC1, STAT3, HLF, RXRA, NR2F1, INSM1, MYC, MAX, MAFB, SPI1, FOXL1, SOX2, NKX3-2, AHR, CREB1, ARID3A, TP53, PBX1, PPARG, FLI1, ZFX, PAX4, ESR2, NR3C1, SOX17, HLTF, NR2E3, ZNF143, ETS1, ZEB1, ESR1, NKX2-5, ELK1, MEF2A, AR, NFIL3, HIF1A, SPIB, TCF3, SRY, RELA, E2F1, EGR1, GATA2, KLF4, RORA, FOXD3, YY1, HNF1A, FOXF2, HINFP, PLAG1, PDX1, HAND1, TBXT, EN1
Column: 12859_2015_551_MOESM1_ESM.txt--TF1; 12859_2015_551_MOESM1_ESM.txt--TF2; 12859_2015_551_MOESM3_ESM.txt--TF-name

Paper: PMC4408593
